Source: Rummagene, which extracts columns of genes from supplementary tables. Genes are given as human symbols even where the study used another organism, and not in the table's order.

Genes (985): TRIM17, TMEM270, TEX15, BEAN1, CIMAP1A, MOV10L1, C10orf67, TRIM49, EFCAB5, AKAP14, H1-7, OBP2B, HENMT1, RNF32, SPATA33, ARRDC5, KIF24, CBX2, C10orf120, RNF113B, TMEM95, TDRD10, ANKRD7, RNF133, CFAP141, ETV2, CFAP100, PIWIL2, INCA1, CIMIP6, TTLL13, HSD17B3, FSHR, MOS, CFAP300, ARMC12, DEFB126, XAGE5, CCDC38, AKAP4, IGF2BP3, SPAG11A, DRICH1, RGSL1, IL13RA2, DEFB123, TENT5D, RSPH10B2, SLC52A3, OR4N4, RPL10L, CLDND2, NANOS2, RAD51, TEX12, GALNTL5, GBX1, FAM217A, FBXO39, SPPL2C, FBXO15, SSX3, SACK1F, TPTE2, SPATA4, LIPJ, KASH5, NUF2, SPATA31A6, TEKT4, WDR88, GUCY2F, TSBP1, PIWIL1, TSPY3, GKAP1, SYCE1, TRIM60, DNAI7, TACC3, PIWIL3, AIPL1, PRR23B, DNAAF1, PSORS1C1, PFN3, DMRT1, DNALI1, MEX3B, ASF1B, SOX30, DEFB125, TEX38, OR13C3, FNDC11, EME1, STARD6, PRKACG, USP26, POTEH, POTEC, PAGE1, TSPY1, SPATA9, RNF17, FOXB1, DMC1, SGO2, C6orf52, ODAD2, LRRC27, DYNLRB2, ACTL7A, TSSK1B, LRGUK, TMEM217, TROAP, MAGEC1, OR8B2, TMEM232, CPXCR1, SEPTIN4, KIF4B, CIB4, DCAF4L2, POU4F2, DEFB119, GIP, SLFNL1, HEATR4, PRND, CMTM2, L1TD1, WBP2NL, FBXO24, ZFP42, HSF5, SYCE1L, FKBP6, RBMY1B, C9orf57, CETN1, PANX3, SLC22A14, CCER1, OTP, LGALS13, FAM170A, BSX, C10orf62, GAGE2A, ACTRT2, SDK2, BTBD18, MS4A6E, HES3, AUNIP, TMCO2, ADAM2, ADAM32, RBMY1J, ZPBP2, ZSWIM2, DUSP21, MYCBPAP, CENPH, ZMYND15, MEIOC, SPANXA2, MAJIN, C5orf52, COX7B2, DYNLT2, LHX8, GRK4, ADIG, BANF2, NLRP4, SAXO5, RPA4, DPEP3, CAGE1, FANCD2OS, DDX53, IL21, SSX2IP, LOXHD1, RGS22, IQCJ, GAPDHS, ESX1, C1orf94, PNLDC1, CNTD1, TRIM42, TGIF2LY, ZNF560, MAGEB3, TULP2, SCAND3, C11orf65, MYO3A, SAMD15, CT47A10, POU5F2, BRME1, GNAT1, PPP1R42, FAM228A, HSPA4L, TNP1, SLC9C2, DPPA4, LRRIQ4, ZC2HC1C, TGIF2LX, DKKL1, ACR, GSG1, RBMY1A1, DPPA5, DYRK3, ANKRD45, FOXR1, MORC1, PXT1, CRYBA4, BOLL, CT47A1, RAD21L1, UBL4B, LIAT1, DRC5, SPATA31F1, POTEM, H3-4, PDHA2, DDIAS, PLAC1, TUBA3D, SPATA46, ZNF165, TTLL2, FAM133A, ACTL7B, C16orf96, PAOX, NBPF4, CSTL1, DRC7, FHAD1, IL5, GUCA1A, OR6F1, FAM187B, MYBL2, TBATA, FLACC1, GOLGA6C, LEMD1, CCDC89, GAB4, CSH2, BRIP1, FNDC8, C12orf60, ROPN1L, ZCWPW1, RPGRIP1, TSACC, CAPN11, CBLL2, NMBR, GARIN2, MAGEA1, TEKT5, CCDC63, TEX26, PRSS58, LY6K, CFAP92, TSGA10, RPL39L, LYLDT1, C20orf141, ACRV1, ORC6, OPRM1, PKD2L2, NCAPH, SLC36A3, PSMA8, IHO1, KRT33A, TSKS, STKLD1, PRM2, TMCO5A, IZUMO4, ZNF705D, GPR55, PRSS37, GAGE12D, CTCFL, FTHL17, HORMAD2, PRR27, RIBC1, VCX3A, SPA17, USP29, SH2D7, MCMDC2, FMR1NB, PLSCR2, CDKL4, LUZP4, KCNV2, FEZF1, CIB3, SSX1, INSL3, KIF2C, LRRC18, SPMIP4, HSFY2, TRIM43, NME8, RFESD, DCAF4L1, CLSPN, H2BW1, KLF17, CSN2, RIBC2, DRC2, MEIG1, PBK, GARIN1A, OR4N2, PRR19, UBQLNL, MTNR1B, MAGEB10, NEUROG2, NT5C1B, ELSPBP1, MAGEB2, CFAP107, ADAM18, SPANXN3, NOBOX, FBXO43, GAGE12J, TCP10L, PCDHA9, DTL, C1orf56, NEK2, BPIFA2, EPPIN, FAM229B, ADAMTS20, FAM221B, CIMIP2A, ADAM7, PRSS21, GNAT3, CCDC116, CBY2, SPAM1, VCX3B, GARIN5A, RBMY1F, CRISP2, SMIM21, PAGE2, TEX44, FOXN4, MAGEA2B, TSPY2, RAB41, PRAMEF1, TEX30, VCX2, CCDC54, MAGEA6, SSX7, CCNB2, OR11A1, PNMA5, EFCAB3, TMPRSS7, YPEL1, PRDM14, ABHD1, OOEP, COX8C, PENK, USP50, MAEL, WDR64, YBX2, SIGLECL1, C11orf42, ROPN1, MMP20, CCDC185, CDCA5, GDPD4, CT47A9, C2orf78, TSPAN16, SYCE3, CT83, KRT25, HMMR, PATE3, CCT8L2, OR7E24, OR3A2, AXDND1, PCP2, OR2H1, ZNF479, EXD1, SPAG6, CATSPERG, TSPY4, PPEF1, KCNU1, GAGE1, H1-6, ACP4, EZHIP, FANK1, LRRC71, SYNGR4, UTF1, DNAH8, TFDP3, PAPOLB, FAM9C, FAM181A, OPN5, KDM4D, MAGEC2, SYCP2, ACTL8, GOLGA6B, SPATA19, SPANXC, KCTD19, FRMPD1, CDCA2, CAPZA3, CDCA8, CCIN, DMRTB1, ODF2, FBXW10, C1orf146, PHOSPHO1, SLC6A2, ZIM3, EPHA8, DYDC1, DCAF8L1, NAA11, TSPYL6, IQCF3, LRWD1, WDR62, HERC5, NKX2-8, CT47A2, TP53TG3B, TEX14, TMEM202, VRTN, OIP5, IZUMO2, CFAP210, AURKC, PROCA1, CFAP58, TPD52L3, SPACDR, SIRPD, BEND4, TOMM20L, STK31, ELOA2, MAGEA4, C9orf43, NR6A1, MAGEA11, NLRP11, C7orf33, SSX5, CSNK1A1L, TEX47, IL13, TERB2, FSCN3, IRGC, PAGE2B, KNL1, SPZ1, PRAMEF2, SRSF12, ZC2HC1B, HSF2BP, RFPL4B, BHLHE23, PATE2, OR56A3, TEX19, ARMC3, SAXO4, OXCT2, SPMIP5, GINS1, COX6B2, TUBA3C, CATSPER3, ZAR1L, DDX43, BUB1B, SPATA31G1, SPATA32, TRIP13, KRT33B, HJURP, EQTN, CFAP43, ZNRF4, DNAJC5B, PPP1R36, CXorf66, C10orf53, TUBA3E, PRAME, ITPRIPL1, RHOXF2B, ARHGAP28, PRAMEF6, MBD3L5, CATSPER1, RSPH6A, WFDC3, PKMYT1, MAGEB18, TRIM71, PFN4, PRAMEF14, KRT72, SPATA24, C4orf51, ADAM29, CIMAP1C, ACSM4, PLK1, CCDC34, SLC26A8, CDKN3, TEX29, KLHL35, TTK, FOXR2, CT55, TEX11, SPACA4, LRRIQ1, SGO1, FAM186A, RTL9, PDZD9, MORN3, OR4M1, MAK, ZNF541, DDX25, NEK10, GARIN1B, AK8, SPMIP7, MND1, MAGEA3, ASZ1, SPATA31H1, SPATA12, CHCT1, TTLL10, C9orf153, REDIC1, XAGE3, TTC16, LYZL1, MAGEA12, TTLL9, CLPB, LRRC74A, ERICH6, TSSK6, GOLGA6D, TRIML1, BEND2, RBMY1E, PJVK, ADCY10, HTR7, TDRD5, FAM194C, CT47A6, IQCF1, CDC25C, NBPF6, ARGFX, PKDREJ, CT47B1, H2AP, TMEM89, LCA5L, CSN3, SPATA45, DEUP1, CCDC158, FATE1, DCAF12L1, HORMAD1, TEX35, PRSS54, SLC9B1, SPACA5, DDX4, ZIC5, SLC6A16, SLC9C1, GLIPR1L2, CATSPERT, C4orf17, FIMP1, DMP1, TAF7L, ZNF679, ATP8B3, TMPRSS12, PPP3R2, SPATA17, ADAD2, GTSF1L, C5orf58, FTMT, TPPP2, SPATC1, EFCAB6, KIF18A, CABLES2, CNGA2, C16orf90, CATSPERE, SPMIP10, ZFAND4, ROPN1B, PPM1J, UBQLN3, MAGEB6, FBXL13, DNAAF6, STPG3, TGM7, SPATS1, SLC22A16, DAZL, TEX101, WFDC11, SYCP3, CRYGC, TXNDC2, CRISP1, AURKA, OR8A1, TEX36, MLF1, SSX2, LRRIQ3, REC114, CFAP53, POTED, GARIN4, GRID2, FSIP1, SPMAP2, GLIPR1L1, SPDYA, FAM170B, H1-8, ADGB, EDDM3A, RBMXL2, ODF4, MAGEA8, KRT28, GOLGA8G, MS4A14, DLGAP5, PRDM7, FAM9A, SHCBP1L, SPATA31E1, ACTL9, LIN28B, TDRD1, LRRC52, DCST1, DMBX1, WFDC6, CMTM1, PRR22, OR1C1, LIN28A, NKAPL, PASD1, PRR23C, KIF15, NLRP5, OR2C3, DMRTC2, TESMIN, TTC21A, PLAAT1, GDF9, BTG4, IL31, PAGE5, SOFU1, SLC1A6, CENPU, MAGEA10, PRSS55, SPACA3, GPX6, BUB1, MAGEA9B, SPACA1, GTSF1, QRICH2, CCDC70, RNF148, CKS2, SPACA9, CIMAP1D, DDX20, FSCB, DNAJC5G, NUTM1, MSH4, ZPBP, PRDM13, HBZ, FAM81B, PABPC3, ZNF683, OLAH, LRRC73, TOP2A, DRC10, NLRP7, PIH1D2, LDHAL6A, MYO1H, CLEC4C, TRIM36, SMCP, C12orf42, RHOXF1, SYCE2, ZSCAN5B, TEKT3, SAGE1, GK2, ADAD1, MEIOB, FABP12, AGBL5, CCDC166, TLCD3B, FAM186B, GPX5, CCDC42, OTOA, CABS1, RAD51AP2, DIAPH3, DAW1, MFSD6L, ACSBG2, C22orf42, GJA8, C22orf23, TBL2, TBC1D26, ALLC, SAXO1, IZUMO1, STPG4, WDR93, CCDC83, ZDHHC19, TPX2, PTTG1, INSL6, SAG, FBXO47, CST9L, WDR87, BCL2L14, C1orf141, ZNF716, AANAT, SMC1B, PIAS2, TCP11, AKR1E2, AQP5, SLCO6A1, HMGB4, CRACD, VCX, GABRR1, CCDC150, TKTL1, PCSK4, NPAP1, HIPK4, SPANXN5, HROB, CCNA1, PGK2, SLC25A2, ZMYND12, ZBTB32, KRT26, RAD9B, SPATA16, CSAG1, STAG3, SOHLH2, PRDM9, CIMIP2C, POM121L2, C16orf86, NLRP8, AKAP3, LYZL4, CNBD2, TIMD4, CCDC62, TDRD6, M1AP, DEPDC1, BPY2, KIAA1210, CFAP96, MAGEB1, PDCL2, HHIPL2, CBLN1, OOSP2, IQUB, OAZ3, TRIML2, XKR9, TDRD12, SYCP1, CFAP299, MROH2B, PHF7, POU4F1, GARIN5B, MBD3L1, SPINK2, MTFR2, CCT6B, HDGFL1, UBE2S, CPA5, BARHL2, TMEM31, KPNA2, CD200R1L, SPATA22, DNAAF8, ARL13A, LYZL2, GGN, FAM9B, TTC23L, PLK4, UBE2U, XKR3, SPATA3, FAM47C, ATP1A4, ANKRD55, AHRR, CCDC157, PRAMEF12, CFAP57, CDC25A, KLHL10, CCDC169, LDHC, SUN3, PRSS38, TTC29, CCDC27, ACRBP, CTAG1B, ABCC12, CXorf58, NUP210L, SPDYE4, PRR30, LALBA, EPHA6, CDC45, RTP2, ZC3H11D, C3orf22, TTLL6, LRTM3, CCDC15, LELP1, TCL1B, SLC30A3, DPPA3, RNASE13, NOX5, ZNF705A, CCDC110, TPRX1, NOXRED1, MROH8, IGF2BP1, CNBD1, ASB17, GOLGA6A, DBF4, TEX13B, ADAM30, ASB9, C20orf173, PRPS1L1, CABYR, CLEC12B, LDHAL6B, RBM44, MAGEB16, SOHLH1, DPPA2, SPEM2, CHODL, TKTL2, SHOC1, PLCZ1, ADAM20, PLAC8L1, EGR4, BRDT, ENTHD1, EID3, C5orf47, SPMIP9, TEX55, CDY2B, RBM46, RNASE11, DNAJB8, MNS1, CGB2, HEMGN, CCDC136, ZMYND10
Column: ncomms10499-s4.xlsx-Supplementary_Data_3A-Unnamed_1; ncomms10499-s4.xlsx-Supplementary_Data_3B-Unnamed_1
Caption: Supplementary Data 3Information of CT genes and EECTGs defined in our study: For each CT gene defined in our study, the percentage of expressed samples (normalized read counts>5) and mean±SD of log2-transformed expression abundance are listed

Genes (864): SH2D7, CNTD1, SPATA19, CCDC185, SPATA31A6, ADAMTS20, ACTL8, LUZP4, CRYGC, MARCHF10, DCST1, PENK, WFDC6, LIPJ, IHO1, FRMPD1, RBMY1A1, FAM217A, TEX12, NAA11, CST9L, FTMT, ARL13A, SPACA4, CIMIP2C, BRDT, EQTN, ANKRD45, MAGEB6, PRAMEF14, WDR62, SYCE1L, TRIM71, TACC3, GTSF1, L1TD1, TTC16, SYCE1, FAM9B, NLRP8, SLC22A16, ACR, RBMXL2, CDC25A, MAGEA12, PPP3R2, HSF5, LIN28A, AZIN2, CIMAP1A, PLAC1, FSIP1, ZFP42, RSPH10B2, ZNF679, DNAJB8, BEND4, POM121L2, FBXW10, EFCAB5, MAGEB10, MEIG1, ANKRD55, CT55, IQCJ, OR4N4, EPHA8, GNAT3, FKBP6, POU4F1, TSBP1, KCNV2, TRIM49, MTNR1B, ADAM2, GOLGA6D, FAM228A, ERICH6, SLCO6A1, CLPB, IL31, GARIN1B, MORC1, SGO2, PLAC8L1, PRR30, TGIF2LY, SPATA31F1, FAM181A, PDHA2, GINS1, GIP, ANKRD7, DCAF4L2, GAGE2A, ZNF716, PATE2, DEFB119, SPEM2, ZBTB32, TLCD3B, ADCY10, CLEC4C, ALLC, H2BW1, YBX2, CSNK1A1L, CATSPERE, OR8A1, LRWD1, FAM229B, PNLDC1, PRM2, TGIF2LX, SGO1, TSPY1, REDIC1, CCDC158, LRRC74A, SPATA32, NLRP4, PRR23C, SPACA5, SPZ1, TEX19, SYCP2, C10orf53, PRAMEF1, GBX1, ZCWPW1, RBMY1J, DYNLRB2, RTP2, SYNGR4, FOXB1, TMEM270, NUPR2, STARD6, ROPN1, DEPDC1, C10orf120, IQCF1, POTEG, IQUB, CFAP96, ABCC12, CAGE1, TMCO5A, MLF1, DDX43, TEKT4, RGSL1, DMC1, RAD51AP2, TRIM17, CNGA2, CFAP100, RFPL4B, SEPTIN14, CCNA1, CXorf58, GOLGA6B, SUN3, NMBR, TBL2, AGBL5, EME1, IZUMO1, ODAD2, SSX5, PRAMEF2, TEX36, ZFAND4, SMCP, ELSPBP1, DPPA5, SPMIP10, C9orf153, MAK, H1-6, CABLES2, TRIML1, SLC9C1, OR4N2, ASB9, LIN28B, CCDC110, BANF2, INSL3, MAGEA2B, YPEL1, GDPD4, ENTHD1, C5orf58, GAGE1, CCDC54, MAGEB2, GPR55, ZPBP2, PIWIL2, C1orf146, FNDC11, SPDYA, DNAI7, GDF9, HHIPL2, KRT25, IRGC, LCA5L, PRDM9, PRSS58, OR2H1, EFCAB3, TIMD4, ADAM20, OTOA, TGM7, SHCBP1L, CCDC70, ZNF541, LDHAL6A, DPPA4, TSACC, ZDHHC19, OAZ3, XKR3, UBL4B, RPGRIP1, TPX2, POU4F2, DMBX1, LOXHD1, FEZF1, LRRIQ4, DNAAF6, NUP210L, ASB17, FOXR2, TULP2, CIMIP6, OPN5, RNF17, BCL2L14, CDCA2, ZNF560, PLK1, DDX53, PNMA5, CIB4, PRPS1L1, TENT5D, SOHLH1, DRICH1, MYCBPAP, TEKT5, LYZL1, GAPDHS, FAM186B, C10orf67, GARIN2, LYLDT1, AANAT, CT83, SPATA31G1, CFAP210, CSH2, CIMAP1D, SLC6A2, VCX2, CFAP141, CCDC63, SPA17, MORN3, DUSP21, SMC1B, CCDC83, SPATA46, CCER1, SPAM1, AIPL1, OOSP2, M1AP, DAZL, SSX2, PRDM14, POTEC, PAGE1, PPEF1, AKAP4, SPPL2C, TCL1B, HORMAD2, GLIPR1L1, CCDC42, MROH8, RPL10L, TDRD1, GJA8, FAM9C, TDRD5, PPP1R36, CSN2, PLSCR2, PJVK, TAF7L, ASZ1, TDRD12, KIF2C, RNASE13, ATP1A4, RTL9, RBM46, TEX38, ELOA2, TTLL6, GOLGA8G, CGB2, MAGEA4, EXD1, CT47A10, TSPY4, FTHL17, CDY2B, CT47A9, GTSF1L, HES3, BSX, BEND2, CSN3, CSAG1, SMIM21, MARCHF11, LEMD1, CETN1, CCNB2, TEX14, CBLN1, PPP1R42, SPATS1, TTC29, CT47A1, LHX8, C20orf141, AXDND1, SLC1A6, TPTE2, RGS22, DMP1, NEK10, EDDM3A, FAM186A, SPMAP2, TMEM217, CNBD2, DNAAF8, NPAP1, PATE3, BPIFA2, MAJIN, OR4M1, PCDHA9, STPG3, DEFB125, INSL6, TCP10L, TESMIN, PDCL2, EPPIN, LRGUK, CCDC116, LRRC18, ZC3H11D, C12orf42, ZPBP, CFAP299, PLAAT1, IQCF3, CCDC89, CIMIP2A, SPMIP5, TMEM95, HTR7, SSX2IP, CCT8L2, PRAME, C16orf96, FOXR1, SPACA1, SPAG6, C6orf52, GOLGA6C, PRR23B, MS4A6E, ORC6, OR2C3, MTFR2, C1orf141, INCA1, C1orf56, CFAP92, CXorf66, CAPZA3, DPEP3, FAM170B, CAPN11, LYZL2, SOX30, KLHL35, SYCP1, XAGE3, IL13RA2, CHCT1, DDX4, NKAPL, FAM170A, LRRIQ1, C9orf43, ZC2HC1C, LGALS13, SPANXA2, HMGB4, KIF4B, TMPRSS7, SPINK2, TTC23L, PRR19, NEUROG2, SRSF12, MAGEC1, FAM133A, MAGEC2, SYCP3, DBF4, PRSS21, TSGA10, PIH1D2, PRND, TMPRSS12, DMRTB1, TOMM20L, POU5F2, FAM47C, FBXO39, BTBD18, CATSPERG, FAM194C, WFDC11, FANCD2OS, WBP2NL, WDR87, ACTRT3, ZNF705A, DPPA3, TPPP2, PASD1, FSCB, SSX7, DKKL1, LY6K, C7orf33, BHLHE23, VCX, TSPYL6, AHRR, FOXN4, CATSPER1, NME8, REC114, CABS1, GARIN5B, MYO1H, BPY2, ZSCAN5B, DRC10, TCP11, SAXO5, CD200R1L, HBZ, IGF2BP1, DNAJC5B, DNAH8, TUBA3D, NBPF6, MBD3L5, TNP1, FHAD1, TEX15, SPATA4, TEX13B, AQP5, MNS1, SPMIP9, CBX2, ADAM29, MBD3L1, TMEM89, MAGEA1, LRRC52, CFAP107, SPACA3, CFAP300, C4orf51, QRICH2, VRTN, UBE2S, ZMYND10, MAGEA6, NUTM1, FBXO43, IGF2BP3, GUCA1A, SPATA9, GAGE12D, RBMY1B, HDGFL1, C22orf42, ACP4, FBXL13, FLACC1, GPX6, PRAMEF6, IZUMO2, PHOSPHO1, OR56A3, HIPK4, ZAR1L, KRT33A, SPMIP7, TEX47, CBLL2, WDR93, SHOC1, OR11A1, CPXCR1, NLRP11, PRR27, ADAM30, SLC9B1, NBPF4, GNAT1, SPANXC, GRID2, KIAA1210, PRSS55, ZNF479, SLC26A8, PRAMEF12, FBXO24, SLC6A16, AKR1E2, CFAP43, SLC25A2, CLEC12B, ODF4, GUCY2F, CRISP1, KIF15, TERB2, SPACA9, MAGEA9, OLAH, TEX30, MEIOB, RHOXF1, USP29, MAEL, MAGEB16, C22orf23, TXNDC2, HSD17B3, DMRT1, FBXO47, IL21, GAGE12J, SACK1F, CCDC150, C5orf47, AURKC, SYCE2, ACTL7B, KPNA2, CNBD1, BARHL2, OOEP, TEX44, IL13, DIAPH3, FSHR, FAM81B, ESX1, XAGE5, CFAP58, OPRM1, VCX3A, SSX1, CT47A2, UBE2U, TRIML2, UTF1, BEAN1, HORMAD1, NANOS2, PRSS54, ACRV1, RBMY1F, USP26, PCP2, EID3, TTLL10, LELP1, COX8C, SPATA17, MAGEB3, LDHC, ACSM4, SLFNL1, AKAP14, C16orf90, OIP5, KASH5, GSG1, C5orf52, CCDC169, SOHLH2, H2AP, WFDC3, ZIC5, PHF7, H1-7, TDRD10, OR13C3, CCDC136, ADAD2, PLCZ1, KCTD19, RHOXF2B, CDCA5, CENPH, RIBC2, SPATC1, GARIN5A, POTED, PAPOLB, NOBOX, CDCA8, CIMAP1C, SPATA31E1, ATP8B3, TEKT3, TMEM232, TSPY2, PIWIL1, ZC2HC1B, KRT33B, STAG3, POTEH, CATSPERT, CCDC62, KCNU1, CRISP2, PGK2, FATE1, STK31, MYBL2, ADAM32, OBP2B, TRIM43, MAGEB1, SOFU1, CLDND2, PRSS37, TBATA, EPHA6, LRRC73, TEX26, OTP, CCDC38, NUF2, RNF148, ADAD1, SPANXN5, CHODL, PRDM7, SAG, KRT28, RNF113B, BRME1, AURKA, ARMC3, DNAJC5G, KRT26, IZUMO4, MAGEA3, DYDC1, GOLGA6A, CTAG1B, SIRPD, TSPY3, COX6B2, MEIOC, TUBA3E, DRC7, SPATA12, GABRR1, DEUP1, ADGB, CCIN, C4orf17, GARIN4, GRK4, PIWIL3, AUNIP, EZHIP, RAD21L1, NKX2-8, OR3A2, WDR64, TMEM31, MAGEA11, CCDC27, NLRP7, DAW1, RSPH6A, CIB3, DEFB126, PANX3, STKLD1, GPX5, MAGEB18, ARRDC5, HSFY2, ADAM7, PAGE2, RPA4, C9orf57, ZNF683, ADIG, BTG4, DDX25, CT47B1, CRYBA4, C1orf94, FAM221B, TKTL1, FANK1, SEPTIN12, TEX11, ZIM3, FAM187B, TEX55, MROH2B, SSX3, C2orf78, ODF2, DCAF12L1, C3orf22, ROPN1B, ZNF705D, HEMGN, CBY2, SPANXN3, TRIM36, CRACD, CT47A6, TMCO2, LRRC71, H1-8, ACTL9, MMP20, DRC5, C16orf86, KRT72, KLF17, SPATA33, VCX3B, ADAM18, TEX101, BOLL, TEX29, COX7B2, NLRP5, ROPN1L, RBM44, SAXO1, MOS, FAM9A, RNASE11, SAGE1, SLC9C2, EGR4, MAGEA10, MFSD6L, TSKS, TRIM60, PRSS38, MYO3A, MAGEA8, PSMA8, RIBC1, ARGFX, SAXO4, DDIAS, TUBA3C, RNF133, HROB, DCAF8L1, SPATA22, CSTL1, TTLL9, TPRX1, PRDM13, TP53TG3B, SYCE3, SIGLECL1, ZNRF4, CCDC34, DEFB123, LALBA, ACTRT2, PFN3, NOXRED1, PAGE2B, RBMY1E, STPG4, TEX35, CMTM2, SPAG11A, GAB4, PXT1, ACSBG2, OR7E24, MOV10L1, TFDP3, TSSK1B, DRC2, SPATA3, TPD52L3, IL5, CTCFL, MSH4, SCAND3, CDKL4, DNALI1, TTLL2, C12orf60, CFAP57, SPATA16, FMR1NB, CCDC166, LYZL4, CPA5, DPPA2, C10orf62, TMEM202, SPACDR, SLC30A3, TRIM42, DMRTC2, TBC1D26, FABP12, PAGE5, DNAAF1, SLC22A14, TKTL2
Column: ncomms10499-s4.xlsx-Supplementary_Data_3C-Supplementary_Data_3C_List_of_all_EECTGs

Genes (860): TENT5D, GARIN2, TSPY4, IHO1, AGBL5, LUZP4, ZMYND10, MAGEB2, GRID2, KLF17, SPATA46, FANK1, CCDC83, PIWIL2, GBX1, ELSPBP1, NEUROG2, AQP5, DCAF4L2, CLPB, STPG3, SPATA9, CCDC110, DPEP3, CDCA5, CSTL1, GSG1, LYZL4, LDHAL6A, WFDC11, LEMD1, SPACA1, HTR7, MOV10L1, RFPL4B, CNBD2, SLC30A3, TMEM270, GARIN1B, BPIFA2, RGS22, ADIG, FAM133A, CD200R1L, GUCA1A, CCNA1, KLHL35, TSGA10, C3orf22, SPAG11A, IRGC, DDIAS, OR4N4, CT47A10, ZC2HC1B, TULP2, SLC9B1, HHIPL2, CXorf66, PRSS54, SMCP, SLC22A16, ADAM30, IL13, FAM47C, KRT25, CCDC150, GOLGA6B, ZNF679, RNF17, CLDND2, CENPH, VCX3A, SAG, GDPD4, PATE3, PRSS58, GJA8, TTC29, TTC16, PRDM7, CDC25A, DRC7, ELOA2, IL5, DNAAF6, C22orf23, SYNGR4, C10orf53, DKKL1, RNASE13, ASB9, MAGEB18, ACR, C10orf67, PRAME, ENTHD1, CPXCR1, KRT33B, ADGB, TEX47, PLSCR2, MAK, TESMIN, FOXB1, DNALI1, SPMIP5, RAD21L1, RBMY1B, TSPYL6, FAM221B, PRAMEF12, UBE2S, TMCO5A, DBF4, CRACD, IQCJ, NUP210L, TRIM42, ADAM29, FAM9C, MEIG1, SHCBP1L, MROH8, CSH2, SPAG6, AURKC, CBX2, MTNR1B, SYCE3, CFAP100, TEX11, ADAD1, CABLES2, RPA4, CXorf58, PLAC1, DMRTB1, DCST1, DNAAF8, AXDND1, NME8, SGO1, TDRD10, SYCP2, LRGUK, MAGEC2, FAM228A, RNF113B, RHOXF1, FBXO47, IL21, TEKT4, TEX14, DMC1, LIN28B, BEND2, LRRIQ4, TEKT3, FKBP6, PENK, MORC1, PLAC8L1, BARHL2, DEPDC1, CT47A6, CIMAP1D, SSX1, WDR93, CGB2, PRDM13, PLAAT1, TDRD1, DEFB123, ADCY10, FAM181A, EFCAB3, LCA5L, VCX, SH2D7, PAGE1, ZPBP2, DNAJC5B, CCDC166, PPP1R36, NBPF4, CATSPER1, HSFY2, PPP1R42, CCDC38, TBATA, FAM81B, SPACA4, IQCF1, EPPIN, ALLC, IZUMO4, NEK10, GAPDHS, SPATA22, FATE1, SLC9C1, FSIP1, WFDC3, NKX2-8, PRND, ZC3H11D, RBM44, SSX5, MAGEA11, TCP10L, ACTL9, VCX2, SPATA31A6, EXD1, ODAD2, DYDC1, LYZL2, RIBC1, PRPS1L1, POU4F2, MNS1, SYCE2, TMEM232, CATSPERT, ZIC5, CSNK1A1L, OR11A1, EPHA8, C10orf120, SLC9C2, PIWIL3, XKR3, FAM194C, AKAP4, CFAP57, FEZF1, HORMAD2, FAM217A, INSL3, KIAA1210, OR4M1, LELP1, SPINK2, ESX1, CCT8L2, SPAM1, MYCBPAP, NANOS2, CHODL, MORN3, BPY2, SPATA4, MAGEA12, CCDC27, OLAH, PRR30, BEND4, SOHLH2, TDRD12, REDIC1, PATE2, C1orf94, ACTRT2, SGO2, LY6K, NOBOX, LYLDT1, CTAG1B, AANAT, COX7B2, TEX36, TEX26, ADAM7, TRIM49, SPATA3, GOLGA6A, ODF4, POTEH, ATP1A4, CETN1, CSN3, SPZ1, FNDC11, TEX35, SPATA12, SPMIP7, CBLN1, NLRP5, DEFB126, WDR64, TP53TG3B, H2AP, RBMXL2, PNLDC1, PASD1, YPEL1, CAGE1, GARIN4, TPRX1, ARL13A, FAM186B, FTMT, PRSS21, SPDYA, TMPRSS12, CTCFL, ZNF705D, FOXR1, TNP1, CT47A9, TMPRSS7, OR4N2, ZNF541, TPTE2, RIBC2, TIMD4, MOS, SPATA32, C9orf57, MYO3A, TCL1B, HSF5, SPATA17, RBM46, OR8A1, RNF133, EDDM3A, MS4A6E, ZCWPW1, ACRV1, TTLL2, GPX5, CDCA8, ABCC12, BRME1, CAPZA3, CAPN11, DEUP1, NLRP8, TXNDC2, UBL4B, C4orf51, CRYGC, PRR19, ATP8B3, PIWIL1, KPNA2, TSPY2, ERICH6, CCDC63, RGSL1, TSPY3, NAA11, SSX7, HORMAD1, CIMIP2A, LRRIQ1, LYZL1, TSBP1, INCA1, CFAP141, H1-6, PRR27, OOSP2, SPATA16, NBPF6, PRSS55, L1TD1, SPMIP10, LRWD1, C5orf58, C22orf42, POTEM, PRR23B, CDY2B, CSAG1, SAXO4, RBMY1J, DPPA3, CLEC12B, PAPOLB, RPGRIP1, TRIML1, MAGEB3, DRC2, SUN3, DNAJB8, TSKS, FABP12, IGF2BP1, KRT26, ROPN1L, TBL2, SYCP3, TRIM36, FHAD1, IZUMO2, C1orf56, MBD3L5, GAGE12D, USP29, PRDM9, NKAPL, CIB4, YBX2, CNTD1, IL31, RPL10L, MAGEB6, IQCF3, DYNLRB2, ADAM20, TLCD3B, TACC3, ADAM18, AURKA, ZNRF4, KRT28, ZBTB32, MBD3L1, TMCO2, HSD17B3, CFAP107, CIMIP2C, DPPA2, TRIML2, CT83, SLC26A8, FBXO43, FBXL13, TGIF2LY, OR13C3, LOXHD1, SLFNL1, CFAP58, HBZ, ZIM3, KCTD19, MLF1, CNBD1, TEX15, OR2C3, FBXO24, HEMGN, TERB2, DNAH8, RNASE11, CCIN, GAGE2A, CCDC62, DCAF12L1, DCAF8L1, COX6B2, ZDHHC19, CHCT1, ZNF705A, TTLL9, LRRC74A, CFAP43, TEX19, PAGE2B, TBC1D26, FTHL17, KRT72, RBMY1A1, ADAD2, CCER1, CCNB2, GTSF1L, LIN28A, GIP, GNAT1, SPANXN3, CIMAP1C, OAZ3, WDR87, TSACC, MAGEA3, PRAMEF2, GNAT3, GARIN5A, GOLGA6D, HES3, SLC6A16, SACK1F, BTBD18, MYO1H, CABS1, FAM229B, GPX6, TUBA3C, UBE2U, TRIM60, ROPN1, SEPTIN4, OPN5, SPANXA2, ZNF716, SPACA5, TGM7, C1orf146, DDX53, SPACDR, HMGB4, C5orf47, FAM186A, PLCZ1, PANX3, FAM170A, TEX12, ADAMTS20, NUTM1, ACSBG2, USP26, POU5F2, MAGEB10, ASZ1, NMBR, LRRC71, DMRTC2, GPR55, CT47A1, CRISP2, TEX30, SOX30, POU4F1, VCX3B, BRDT, MAGEA1, ACSM4, DDX4, C9orf43, NUF2, ZNF479, SMC1B, SPEM2, GAB4, PRAMEF14, TTC23L, FOXR2, ZFP42, SPANXN5, BOLL, TFDP3, FLACC1, CDKL4, SLC25A2, KCNV2, TPD52L3, ARRDC5, MAEL, SCAND3, PHF7, CCDC54, POTEC, FAM187B, CCDC34, DNAAF1, C12orf60, FBXO39, ZC2HC1C, OPRM1, SLC22A14, TDRD5, C2orf78, ODF2, CDCA2, IGF2BP3, MAJIN, C1orf141, GRK4, SPATS1, NLRP4, STK31, FSHR, MAGEA9B, HDGFL1, DRICH1, SPACA9, TMEM31, TRIM43, SPACA3, PRAMEF6, MROH2B, SLC1A6, RBMY1F, EZHIP, ACP4, MEIOB, SOHLH1, MYBL2, SAXO1, LHX8, OR3A2, INSL6, TUBA3E, STARD6, DEFB125, GTSF1, CATSPERG, TKTL1, CCDC169, GAGE1, LIPJ, MSH4, C16orf96, MAGEB1, DAW1, SPA17, SPATA33, KASH5, XAGE5, TMEM202, CATSPERE, EGR4, SAGE1, SIRPD, C5orf52, PAGE2, H1-7, DRC5, GLIPR1L1, SLC6A2, ANKRD45, AKR1E2, GUCY2F, KIF4B, MAGEC1, SHOC1, LRRC52, ZFAND4, FBXW10, FANCD2OS, PIH1D2, OR56A3, IQUB, EFCAB5, PCP2, CIB3, OR8B2, ORC6, GOLGA6C, PPP3R2, PFN3, PDHA2, RSPH10B2, PJVK, ZNF560, TMEM95, ADAM32, SPATC1, PCDHA9, PAGE5, PPEF1, VRTN, CCDC185, TMEM89, SYCE1, WFDC6, NPAP1, FAM9B, GARIN5B, CT47A2, UTF1, NOXRED1, TSPY1, SPATA19, SMIM21, AHRR, AUNIP, SYCP1, OR7E24, STPG4, PRAMEF1, TEX55, PHOSPHO1, BANF2, FMR1NB, CCDC158, OBP2B, EPHA6, AIPL1, REC114, MAGEA8, CCDC89, ZPBP, DNAJC5G, BHLHE23, LRRC73, CBY2, PRR23C, C16orf90, CFAP96, KCNU1, SPATA31G1, ZAR1L, EQTN, DAZL, ASB17, TEKT5, SPATA31F1, TPX2, TCP11, NOX5, SSX2, MAGEA4, ARMC3, ARGFX, TEX13B, GDF9, MTFR2, SRSF12, PRM2, H2BW1, RTL9, CFAP299, RSPH6A, TEX44, DUSP21, C9orf153, DMP1, RBMY1E, CIMAP1A, ZNF683, CCDC42, TEX101, BCL2L14, ANKRD7, POTED, SIGLECL1, MMP20, WBP2NL, TPPP2, DRC10, PNMA5, PXT1, CLEC4C, RHOXF2B, CBLL2, OTP, SSX2IP, SPMAP2, RTP2, DDX25, QRICH2, TTLL6, CCDC70, PRSS37, TRIM17, RNF148, SYCE1L, FAM170B, SLCO6A1, ADAM2, MFSD6L, TSSK1B, LGALS13, PDCL2, WDR62, M1AP, FRMPD1, COX8C, EME1, TRIM71, DPPA4, CFAP300, GOLGA8G, HROB, CT47B1, IZUMO1, TKTL2, KIF15, CST9L, SAXO5, OOEP, DDX43, CRISP1, PRDM14, OR2H1, TOMM20L, FOXN4, CPA5, XAGE3, TTLL10, TMEM217, PLK1, EID3, MAGEB16, C12orf42, CT55, CSN2, KRT33A, SPMIP9, OIP5, STAG3, C7orf33, ANKRD55, ACTL7B, C16orf86, PRSS38, TUBA3D, RAD51AP2, CNGA2, HIPK4, DIAPH3, BSX, MAGEA10, ROPN1B, STKLD1, LALBA, GAGE12J, FAM9A, LDHC, DMRT1, GINS1, MAGEA2B, ZSCAN5B, AKAP14, NLRP7, C10orf62, TEX29, CCDC116, DPPA5, OTOA, C6orf52, CIMIP6, MAGEA6, SPANXC, FSCB, CRYBA4, IL13RA2, DMBX1, C20orf141, BEAN1, MEIOC, SSX3, CMTM2, SPPL2C, DNAI7, GABRR1, CFAP210, CFAP92, CCDC136, PGK2, BTG4, DEFB119, H1-8, TEX38, TAF7L, SOFU1, ACTL8, PSMA8, SPATA31E1, C4orf17, KIF2C, LRRC18, TGIF2LX, NLRP11, POM121L2
Column: ncomms10499-s4.xlsx-Supplementary_Data_3C-Unnamed_1

Genes (123): SYCE1, RHOXF1, MSH4, EID3, STAG3, PIWIL2, HSF5, FTMT, RNF17, LELP1, SYCP1, SHCBP1L, ACR, EFCAB5, HEMGN, FAM9C, DPEP3, DNAI7, BRDT, CHCT1, PHOSPHO1, CABYR, MAEL, MORC1, TXNDC2, PNLDC1, CBY2, MAGEA2B, PAGE2, MAJIN, ARMC3, GTSF1L, ASZ1, NLRP4, PAGE2B, PASD1, GAGE12J, MAGEC1, SPANXC, SLC52A3, SRSF12, DCAF12L1, SEPTIN14, PGK2, GTSF1, MAGEB10, PNMA5, SPATA19, ADAM32, NME8, SOX30, ADAM2, RNF113B, FMR1NB, TRIM71, NUTM1, KCTD19, C5orf58, SSX2IP, L1TD1, SPAG6, KASH5, DMRT1, FKBP6, TKTL2, BOLL, CT83, DNAAF8, NUP210L, TRIML1, CT55, INSL6, NAA11, MAGEB6, VCX2, DCAF4L2, MAGEB1, ASB9, TDRD5, HMGB4, TEX14, SPPL2C, LY6K, CABS1, DMRTC2, DDX53, RBM46, H1-7, VCX3A, TDRD12, PDCL2, MEIOC, ZPBP2, DDX43, CBLN1, NKX2-8, ACTL8, MYCBPAP, TPPP2, SPACDR, MAGEB2, TEX55, SUN3, HSD17B3, ACRV1, MAGEC2, SPINK2, TKTL1, FAM133A, RPL10L, TDRD1, FATE1, DAW1, TPTE2, PSMA8, CRISP2, ADAD2, TSPYL6, PIWIL1, SSX5, VCX3B, LUZP4, MAGEA4
Column: ncomms10499-s7.xlsx-Supplementary_Data_6-Supplementary_Data_6_EECTPs_with_significantly_different_promoter_methylation_level_between_activated_and_inactivated_samples
Caption: Supplementary Data 6EECTPs with significantly different promoter methylation level between activated and inactivated samples

Genes (122): NKX2-8, MAJIN, SSX5, L1TD1, RBM46, PIWIL1, ADAM2, ASZ1, SYCE1, PHOSPHO1, MAGEB10, TDRD12, DNAI7, SLC52A3, VCX2, MAGEA2B, SPACDR, CBLN1, RHOXF1, BRDT, PNMA5, MAGEB1, CHCT1, GTSF1, MAGEA4, H1-7, SPPL2C, FAM133A, FAM9C, SPAG6, EFCAB5, PGK2, C5orf58, ADAM32, MAGEB6, SPINK2, MAGEB2, MORC1, VCX3B, LELP1, TPTE2, SOX30, DDX43, NUP210L, SPANXC, TRIM71, SSX2IP, CRISP2, CABS1, CT55, LY6K, MAGEC1, MSH4, NME8, TKTL2, KASH5, PAGE2B, MYCBPAP, HSF5, LUZP4, RNF17, CT83, TEX14, MAGEC2, DAW1, GAGE12J, DMRT1, ARMC3, DCAF12L1, TRIML1, PDCL2, SHCBP1L, CABYR, ASB9, HMGB4, MEIOC, TKTL1, TDRD5, TDRD1, TSPYL6, BOLL, CBY2, SRSF12, PNLDC1, MAEL, NLRP4, ACRV1, DDX53, FTMT, VCX3A, KCTD19, ADAD2, HSD17B3, RNF113B, EID3, ACTL8, TPPP2, SUN3, FKBP6, TEX55, NUTM1, DNAAF8, PASD1, DCAF4L2, PAGE2, DPEP3, ZPBP2, NAA11, DMRTC2, HEMGN, PSMA8, FATE1, SYCP1, FMR1NB, RPL10L, GTSF1L, STAG3, PIWIL2, TXNDC2, ACR, SPATA19, INSL6
Column: ncomms10499-s7.xlsx-Supplementary_Data_6-Unnamed_1
Caption: Supplementary Data 6EECTPs with significantly different promoter methylation level between activated and inactivated samples

Genes (37): MAGEA6, PRSS21, UBE2U, KLHL10, ADAD2, FHAD1, MLF1, TTLL10, NBPF4, ATP1A4, LHX8, MAGEA12, GNAT1, DMRTB1, BPIFA2, ZMYND10, OR2C3, CSAG1, C16orf96, CFAP92, HMMR, LRRC52, FAM181A, HJURP, MSH4, TEX36, DNAH8, NPAP1, SPANXA2, MAGEA2B, SIRPD, DNAAF1, DEPDC1, ACP4, CSH2, CCDC166, MAGEA3
Column: ncomms10499-s9.xlsx-Supplementary_Data_8A-Unnamed_2
Caption: Supplementary Data 8Correlation between CT coding genes and CT-ncRNAs (lncrnator)

Genes (38): OR2C3, ZMYND10, CSH2, GNAT1, SIRPD, CFAP92, DNAAF1, UBE2U, FHAD1, BPIFA2, NPAP1, DMRTB1, MAGEA3, DNAH8, MSH4, LHX8, MLF1, CSAG1, C16orf96, LRRC52, NOX5, HMMR, HJURP, NBPF4, TTLL10, MAGEA2B, MAGEA12, CCDC166, ATP1A4, MAGEA6, ACP4, PRSS21, ADAD2, FAM181A, KLHL10, TEX36, DEPDC1, SPANXA2
Column: ncomms10499-s9.xlsx-Supplementary_Data_8A-Unnamed_3
Caption: Supplementary Data 8Correlation between CT coding genes and CT-ncRNAs (lncrnator)

Genes (9): CAPN11, FSIP1, TTLL2, CLEC12B, TEX36, DLGAP5, HSF2BP, NPAP1, CBX2
Column: ncomms10499-s9.xlsx-Supplementary_Data_8B-Unnamed_3; ncomms10499-s9.xlsx-Supplementary_Data_8B-Unnamed_4
Caption: Supplementary Data 8Correlation between CT coding genes and CT-ncRNAs (lncrnator)

Genes (12): CT47A3, CT47A8, GAGE12F, GAGE12D, CT47A5, CT47A7, SPANXB1, CT47A4, CT47A11, CTAG1B, CT47A10, CT47A9
Column: ncomms10499-s3.xlsx-Supplementary_Data_2B-Supplementary_Data_2B_General_description_of_genes_rescued_from_C6a_to_C1
Caption: Supplementary Data 2Proteins without unqiue peptides but all peptides were testis-specific expressed

Genes (15): CTAG1B, CT47A5, CT47A8, CT47A4, GAGE12F, GAGE12B, CT47A7, XAGE1B, CT47A10, CT47A9, CT47A3, CTAG1A, GAGE12D, SPANXB1, CT47A11
Column: ncomms10499-s3.xlsx-Supplementary_Data_2B-Unnamed_1
Caption: Supplementary Data 2Proteins without unqiue peptides but all peptides were testis-specific expressed

Genes (133): CT47A3, CXorf51A, RBM48, CT47A8, GAGE2D, RBMY1D, CTAG1A, WNT8A, IL37, IL20RA, HTR2C, ERVMER34-1, DAZ3, TMEM191C, NR6A1, PTTG2, FOXO6, KERA, CT47A6, GABRQ, WNT3, H2AB1, CT47A2, GAGE8, TEX28, SPATA31A1, TBC1D3G, SSX4B, WDR72, FOXD2, SPANXA2, VCX, GAGE12J, WNT9B, GAGE5, CT47A11, CISH, GAGE2E, AURKB, CT47A9, PAGE2B, SALL3, RBMY1F, RBMY1B, WNT3A, CT45A5, VCY, GAGE2B, GPR135, XAGE1A, GAGE2C, GAGE12F, CT45A6, RBMY1A1, SACK1A, CT47A10, EPPIN, TMEM191B, CT45A2, RASGEF1C, GAGE12D, ATOH7, MAGEA3, ARHGAP11B, TAS1R3, VCX3A, HS3ST2, CTAG1B, GAGE7, GAGE6, TMEM39B, H2AB2, MSH4, GAGE12C, CXorf51B, ZNF37A, GAGE4, DEFB127, FOXF2, PKD2L2, ADGRG5, CXorf49B, EPPIN-WFDC6, VCX2, VCX3B, TBC1D3F, CXorf49, VCY1B, SPPL2C, IL17RD, CT47A7, MKKS, MAGEA2B, ZSWIM7, MSX2, C5orf58, SPANXD, SOCS1, MAGEA9B, GAGE12B, SPANXN2, C3orf22, GAGE12G, YIPF7, SPANXC, TPTE2, FAM9B, MAGEA2, CT47A12, MAGEA6, DAZ2, BCL2A1, DAZ1, H2AB3, XAGE1B, ASB10, CT47A5, MAGEA9, SPANXB1, GAGE12I, ENTPD7, SPANXA1, TBC1D3C, CT47A1, PAGE2, GAGE12E, DAZ4, TBC1D3B, TBC1D3H, ESYT3, RBMY1J, CT47A4, SSX4
Column: ncomms10499-s3.xlsx-Supplementary_Data_2C-Supplementary_Data_2C_Proteins_without_unqiue_peptides_but_all_peptides_were_testis-specific_expressed
Caption: Supplementary Data 2Proteins without unqiue peptides but all peptides were testis-specific expressed

Paper: PMC4737856
